Paper: PMC5331692
Source: Rummagene, which extracts columns of genes from supplementary tables. Genes are given as human symbols even where the study used another organism, and not in the table's order.

Column: 13045_2017_431_MOESM2_ESM.docx-0-ABL1
Genes (11): BRAF, CUX1, FANCA, IL7R, MPL, NSD2, PDGFRB, SUZ12, UNC13D, XPO1, ZMYM3

Column: 13045_2017_431_MOESM2_ESM.docx-0-AKT1
Genes (10): ABCB1, CALR, CYLD, ECT2L, FANCC, MAFB, MYC, PRPF40B, SF1, WT1

Column: 13045_2017_431_MOESM2_ESM.docx-0-ALAS2
Genes (10): CXCR4, DDX3X, FANCG, ITK, MYD88, PIK3CA, RUNX1, SAMHD1, SH2B3, SRSF2

Column: 13045_2017_431_MOESM2_ESM.docx-0-BIRC3
Genes (10): CBL, DNM2, FAT1, JAK1, KMT2D, MYH11, PRF1, SETBP1, SF3A1, STXBP2

Column: 13045_2017_431_MOESM2_ESM.docx-0-XIAP
Genes (10): CCND3, DNMT3A, FGFR3, IKZF1, JAK2, MAPK1, NF1, TAL1, TET2, ZRSR2

Column: 13045_2017_431_MOESM2_ESM.docx-0-ATM
Genes (10): CDKN1A, EGFR, FLT3, JAK3, NOTCH1, PRMT5, RELN, SMC1A, TENT5C, TNFAIP3

Column: 13045_2017_431_MOESM2_ESM.docx-0-CCND1
Genes (10): ADAMTS13, ARID1A, CEBPA, EP300, FBXW7, GATA2, KIT, NOTCH2, PTEN, TP53

Column: 13045_2017_431_MOESM2_ESM.docx-0-BCL2
Genes (10): CRLF2, EPHA7, GATA3, KRAS, LYST, NPM1, PTPN11, STX11, TRAF3, U2AF2

Column: 13045_2017_431_MOESM2_ESM.docx-0-BCL6
Genes (10): CREBBP, DIS3, EED, ETV6, IDH1, NRAS, PHF6, RAB27A, SH2D1A, U2AF1

Column: 13045_2017_431_MOESM2_ESM.docx-0-PRDM1
Genes (10): ASXL1, CSF3R, EZH2, IDH2, MAF, PAX5, RB1, SF3B1, SMC3, WAS
